Paper: PMC7131892 (part 40 of 222)
Gene lists read by software from the paper's tables and supplementary files (Rummagene). Names were converted to human gene symbols, whatever the organism studied; row order is not kept.

Column: NIHMS1554664-supplement-Sup_DataSet_5.xlsx-GO_SCZ-Unnamed_300
Caption: top of the list by performing an incremental enrichment analysis (Methods, see Supplementary Data 4–**5**)  Supplementary Data 5 Gene ontologies of brain disorder risk genes based on cMAGMA
Genes (13): CABS1, CDK5, CDKN2A, CHD7, ID4, LCE3B, NFS1, PRIMPOL, RAD51D, SLC34A2, SYTL3, TERB1, UBA7

Column: NIHMS1554664-supplement-Sup_DataSet_5.xlsx-GO_SCZ-Unnamed_301
Caption: top of the list by performing an incremental enrichment analysis (Methods, see Supplementary Data 4–**5**)  Supplementary Data 5 Gene ontologies of brain disorder risk genes based on cMAGMA
Genes (13): BCL2, CGAS, DNAH14, GAPVD1, HINFP, KRT12, MARS2, NPLOC4, PRKACG, PTTG2, REXO4, ROPN1L, WDR19

Column: NIHMS1554664-supplement-Sup_DataSet_5.xlsx-GO_SCZ-Unnamed_302
Caption: top of the list by performing an incremental enrichment analysis (Methods, see Supplementary Data 4–**5**)  Supplementary Data 5 Gene ontologies of brain disorder risk genes based on cMAGMA
Genes (12): ARHGEF40, ATP6V0C, BCKDHA, CENPS-CORT, CITED2, KAT5, KRTAP9-8, MLLT3, MTA1, RPL7A, SKI, TSHR

Column: NIHMS1554664-supplement-Sup_DataSet_5.xlsx-GO_SCZ-Unnamed_303
Caption: top of the list by performing an incremental enrichment analysis (Methods, see Supplementary Data 4–**5**)  Supplementary Data 5 Gene ontologies of brain disorder risk genes based on cMAGMA
Genes (12): ASCL4, DCDC2, GTF3C5, HPS6, INPPL1, KIF18B, PINX1, PTEN, SAP30L, TADA2B, WNT9B, ZNRF3

Column: NIHMS1554664-supplement-Sup_DataSet_5.xlsx-GO_SCZ-Unnamed_304
Caption: top of the list by performing an incremental enrichment analysis (Methods, see Supplementary Data 4–**5**)  Supplementary Data 5 Gene ontologies of brain disorder risk genes based on cMAGMA
Genes (13): ADAR, CHMP1B, DRC5, FRS2, GJB2, KLHL25, KRTAP1-1, PRODH2, RAD21, RPP30, RPS7, SMARCC1, TOR3A

Column: NIHMS1554664-supplement-Sup_DataSet_5.xlsx-GO_SCZ-Unnamed_305
Caption: top of the list by performing an incremental enrichment analysis (Methods, see Supplementary Data 4–**5**)  Supplementary Data 5 Gene ontologies of brain disorder risk genes based on cMAGMA
Genes (12): DVL3, FAF1, GPER1, ID4, INS, KATNA1, KRTAP24-1, PRKCB, SCAI, TAF5, TBC1D32, TSC1

Column: NIHMS1554664-supplement-Sup_DataSet_5.xlsx-GO_SCZ-Unnamed_306
Caption: top of the list by performing an incremental enrichment analysis (Methods, see Supplementary Data 4–**5**)  Supplementary Data 5 Gene ontologies of brain disorder risk genes based on cMAGMA
Genes (12): AP1G1, CEP78, FDXACB1, GJB3, KIF24, PDCD11, PLCD3, PPP1CA, PRKN, SVEP1, VWA2, ZHX3

Column: NIHMS1554664-supplement-Sup_DataSet_5.xlsx-GO_SCZ-Unnamed_307
Caption: top of the list by performing an incremental enrichment analysis (Methods, see Supplementary Data 4–**5**)  Supplementary Data 5 Gene ontologies of brain disorder risk genes based on cMAGMA
Genes (11): CFL1, CLDN4, CTBP2, DYNC2H1, INPP5E, PEF1, SERPINA12, SGSM1, TUT1, UBE2L3, WRN

Column: NIHMS1554664-supplement-Sup_DataSet_5.xlsx-GO_SCZ-Unnamed_308
Caption: top of the list by performing an incremental enrichment analysis (Methods, see Supplementary Data 4–**5**)  Supplementary Data 5 Gene ontologies of brain disorder risk genes based on cMAGMA
Genes (11): ATP13A5, CDHR1, CYP7B1, DRAP1, FBN1, INTS4, KRT77, NSD1, TBC1D2B, UBE2H, VANGL2

Column: NIHMS1554664-supplement-Sup_DataSet_5.xlsx-GO_SCZ-Unnamed_309
Caption: top of the list by performing an incremental enrichment analysis (Methods, see Supplementary Data 4–**5**)  Supplementary Data 5 Gene ontologies of brain disorder risk genes based on cMAGMA
Genes (12): ANKRD2, AVPR1A, DNAH17, DRD2, FLVCR1, KAZN, NR2F1, POLG2, RARG, TBC1D16, TRPT1, USP7

Column: NIHMS1554664-supplement-Sup_DataSet_5.xlsx-GO_SCZ-Unnamed_310
Caption: top of the list by performing an incremental enrichment analysis (Methods, see Supplementary Data 4–**5**)  Supplementary Data 5 Gene ontologies of brain disorder risk genes based on cMAGMA
Genes (12): AKR1C3, CAPN2, DHX37, GATC, KIF19, MYO5B, NHLRC1, RNF169, RUVBL1, STXBP4, TMEM138, VANGL1

Column: NIHMS1554664-supplement-Sup_DataSet_5.xlsx-GO_SCZ-Unnamed_311
Caption: top of the list by performing an incremental enrichment analysis (Methods, see Supplementary Data 4–**5**)  Supplementary Data 5 Gene ontologies of brain disorder risk genes based on cMAGMA
Genes (11): AARSD1, ATP2A1, BASP1, DAG1, EN1, KRTAP4-3, PRKCB, RAB8A, ROM1, SRFBP1, SUMO2

Column: NIHMS1554664-supplement-Sup_DataSet_5.xlsx-GO_SCZ-Unnamed_312
Caption: top of the list by performing an incremental enrichment analysis (Methods, see Supplementary Data 4–**5**)  Supplementary Data 5 Gene ontologies of brain disorder risk genes based on cMAGMA
Genes (11): CDC42EP5, LONP1, LRRK2, MST1, MSX1, NDEL1, NR2C2, PCDH15, PCLAF, QTRT2, RYR1

Column: NIHMS1554664-supplement-Sup_DataSet_5.xlsx-GO_SCZ-Unnamed_313
Caption: top of the list by performing an incremental enrichment analysis (Methods, see Supplementary Data 4–**5**)  Supplementary Data 5 Gene ontologies of brain disorder risk genes based on cMAGMA
Genes (12): EGLN2, FZD5, HEG1, KCTD21, KRTAP5-3, MARS1, OLIG3, RPP38, SMAD3, TMEM218, TRAPPC9, XRCC6

Column: NIHMS1554664-supplement-Sup_DataSet_5.xlsx-GO_SCZ-Unnamed_314
Caption: top of the list by performing an incremental enrichment analysis (Methods, see Supplementary Data 4–**5**)  Supplementary Data 5 Gene ontologies of brain disorder risk genes based on cMAGMA
Genes (11): CRK, DAPK3, DDX4, FHIT, HDAC2, HOXB2, MBD6, MYO18A, PYGO2, RILPL2, TBL1XR1

Column: NIHMS1554664-supplement-Sup_DataSet_5.xlsx-GO_SCZ-Unnamed_315
Caption: top of the list by performing an incremental enrichment analysis (Methods, see Supplementary Data 4–**5**)  Supplementary Data 5 Gene ontologies of brain disorder risk genes based on cMAGMA
Genes (11): ENKUR, JUN, KBTBD8, LONP1, NF1, NOD2, NUDT21, PELO, RILP, TCAP, XRCC2

Column: NIHMS1554664-supplement-Sup_DataSet_5.xlsx-GO_SCZ-Unnamed_316
Caption: top of the list by performing an incremental enrichment analysis (Methods, see Supplementary Data 4–**5**)  Supplementary Data 5 Gene ontologies of brain disorder risk genes based on cMAGMA
Genes (11): ABCB8, BRSK2, CHAF1A, DLG5, DMAP1, GTF2E1, LCE1B, POGLUT1, RAB3IL1, RAB8A, SIAH1

Column: NIHMS1554664-supplement-Sup_DataSet_5.xlsx-GO_SCZ-Unnamed_317
Caption: top of the list by performing an incremental enrichment analysis (Methods, see Supplementary Data 4–**5**)  Supplementary Data 5 Gene ontologies of brain disorder risk genes based on cMAGMA
Genes (11): ANAPC7, ASZ1, BLM, ELF3, GLMN, HDGFL2, LMBRD1, RHOH, SCLT1, SPRR2B, ZHX2

Column: NIHMS1554664-supplement-Sup_DataSet_5.xlsx-GO_SCZ-Unnamed_318
Caption: top of the list by performing an incremental enrichment analysis (Methods, see Supplementary Data 4–**5**)  Supplementary Data 5 Gene ontologies of brain disorder risk genes based on cMAGMA
Genes (11): CTNNB1, IHH, KRT39, MVB12B, MYH6, SLC25A31, STAT3, TAF7, TRAF6, TRAPPC11, TSEN2

Column: NIHMS1554664-supplement-Sup_DataSet_5.xlsx-GO_SCZ-Unnamed_319
Caption: top of the list by performing an incremental enrichment analysis (Methods, see Supplementary Data 4–**5**)  Supplementary Data 5 Gene ontologies of brain disorder risk genes based on cMAGMA
Genes (11): AHCYL1, CPAP, DNAH10, EOMES, GFRA2, H3-4, KRT35, PCBP2, SLFN13, SMAD2, ZBTB18

Column: NIHMS1554664-supplement-Sup_DataSet_5.xlsx-GO_SCZ-Unnamed_320
Caption: top of the list by performing an incremental enrichment analysis (Methods, see Supplementary Data 4–**5**)  Supplementary Data 5 Gene ontologies of brain disorder risk genes based on cMAGMA
Genes (11): CIITA, ENHO, FBXL22, GDNF, GTF3C6, KDF1, LCE1C, MYO1C, RABGAP1L, RBPJ, TGFBR2

Column: NIHMS1554664-supplement-Sup_DataSet_5.xlsx-GO_SCZ-Unnamed_321
Caption: top of the list by performing an incremental enrichment analysis (Methods, see Supplementary Data 4–**5**)  Supplementary Data 5 Gene ontologies of brain disorder risk genes based on cMAGMA
Genes (11): CITED4, GCNT4, GRM5, HAND2, IRS1, KIF13B, MYO5A, PFKM, PTF1A, TOPORS, TRMT44

Column: NIHMS1554664-supplement-Sup_DataSet_5.xlsx-GO_SCZ-Unnamed_322
Caption: top of the list by performing an incremental enrichment analysis (Methods, see Supplementary Data 4–**5**)  Supplementary Data 5 Gene ontologies of brain disorder risk genes based on cMAGMA
Genes (11): BMI1, CATSPER3, CD2AP, DDX42, DEAF1, IRS1, NIFK, NIPBL, NRIP1, SERPINB13, XPO6

Column: NIHMS1554664-supplement-Sup_DataSet_5.xlsx-GO_SCZ-Unnamed_323
Caption: top of the list by performing an incremental enrichment analysis (Methods, see Supplementary Data 4–**5**)  Supplementary Data 5 Gene ontologies of brain disorder risk genes based on cMAGMA
Genes (11): DNAI4, GET3, ING5, IRX3, KRTAP26-1, NPM1, PCSK9, RICTOR, SVIP, TBC1D10B, TDRD9

Column: NIHMS1554664-supplement-Sup_DataSet_5.xlsx-GO_SCZ-Unnamed_324
Caption: top of the list by performing an incremental enrichment analysis (Methods, see Supplementary Data 4–**5**)  Supplementary Data 5 Gene ontologies of brain disorder risk genes based on cMAGMA
Genes (9): CD151, CSF2, HRNR, MTA1, POLR3D, PTK2, PTPRK, RPUSD3, WWP2

Column: NIHMS1554664-supplement-Sup_DataSet_5.xlsx-GO_SCZ-Unnamed_325
Caption: top of the list by performing an incremental enrichment analysis (Methods, see Supplementary Data 4–**5**)  Supplementary Data 5 Gene ontologies of brain disorder risk genes based on cMAGMA
Genes (11): CITED2, DDX47, DEDD, GRB2, KRTAP9-9, RGPD8, RUVBL2, STAT3, TEKT5, UBE2J1, YWHAG

Column: NIHMS1554664-supplement-Sup_DataSet_5.xlsx-GO_SCZ-Unnamed_326
Caption: top of the list by performing an incremental enrichment analysis (Methods, see Supplementary Data 4–**5**)  Supplementary Data 5 Gene ontologies of brain disorder risk genes based on cMAGMA
Genes (11): ATF5, CELF3, CETN3, ERCC6, FZD2, HEY1, KRTAP4-6, NRG4, SETD3, SIK2, TRIM13

Column: NIHMS1554664-supplement-Sup_DataSet_5.xlsx-GO_SCZ-Unnamed_327
Caption: top of the list by performing an incremental enrichment analysis (Methods, see Supplementary Data 4–**5**)  Supplementary Data 5 Gene ontologies of brain disorder risk genes based on cMAGMA
Genes (11): CSNK1E, DEDD2, KIF4B, KRTAP4-5, MERTK, MYRIP, MZB1, SCRIB, SHH, SIN3A, TOB2

Column: NIHMS1554664-supplement-Sup_DataSet_5.xlsx-GO_SCZ-Unnamed_328
Caption: top of the list by performing an incremental enrichment analysis (Methods, see Supplementary Data 4–**5**)  Supplementary Data 5 Gene ontologies of brain disorder risk genes based on cMAGMA
Genes (11): ADAR, ATP5PO, BRD3, CYRIB, DLC1, INSR, KMT5A, KRTAP13-1, SYNE4, TRAPPC1, UBXN2B

Column: NIHMS1554664-supplement-Sup_DataSet_5.xlsx-GO_SCZ-Unnamed_329
Caption: top of the list by performing an incremental enrichment analysis (Methods, see Supplementary Data 4–**5**)  Supplementary Data 5 Gene ontologies of brain disorder risk genes based on cMAGMA
Genes (10): ATP6V0E2, CABYR, DENND5B, KRTAP4-1, NOS3, PWWP2A, RGMA, SENP3, SIAH3, SS18L1

Column: NIHMS1554664-supplement-Sup_DataSet_5.xlsx-GO_SCZ-Unnamed_330
Caption: top of the list by performing an incremental enrichment analysis (Methods, see Supplementary Data 4–**5**)  Supplementary Data 5 Gene ontologies of brain disorder risk genes based on cMAGMA
Genes (11): AKAP13, ATP5MGL, CCSAP, CHD7, DLL1, FZD6, HOXB4, POU3F2, PTEN, RNF103, RPL26

Column: NIHMS1554664-supplement-Sup_DataSet_5.xlsx-GO_SCZ-Unnamed_331
Caption: top of the list by performing an incremental enrichment analysis (Methods, see Supplementary Data 4–**5**)  Supplementary Data 5 Gene ontologies of brain disorder risk genes based on cMAGMA
Genes (11): AP2A2, ATP6V1E2, CEBPA, CTHRC1, LDB1, MUC1, PDE1C, PLEKHG5, POLR3K, PRNP, ZNF274

Column: NIHMS1554664-supplement-Sup_DataSet_5.xlsx-GO_SCZ-Unnamed_332
Caption: top of the list by performing an incremental enrichment analysis (Methods, see Supplementary Data 4–**5**)  Supplementary Data 5 Gene ontologies of brain disorder risk genes based on cMAGMA
Genes (10): FLCN, FXN, GPC6, HDAC3, KLF11, KPLCE, NR2F2, PARS2, RASGRP4, RTEL1

Column: NIHMS1554664-supplement-Sup_DataSet_5.xlsx-GO_SCZ-Unnamed_333
Caption: top of the list by performing an incremental enrichment analysis (Methods, see Supplementary Data 4–**5**)  Supplementary Data 5 Gene ontologies of brain disorder risk genes based on cMAGMA
Genes (9): DACT1, KNDC1, LORICRIN, MLLT3, NOL9, PRL, PROM2, UBE2L3, ZNRF3

Column: NIHMS1554664-supplement-Sup_DataSet_5.xlsx-GO_SCZ-Unnamed_334
Caption: top of the list by performing an incremental enrichment analysis (Methods, see Supplementary Data 4–**5**)  Supplementary Data 5 Gene ontologies of brain disorder risk genes based on cMAGMA
Genes (10): GPR22, JMJD1C, MYH4, ODF1, PRR9, RASGRP1, SALL2, TBX1, TYW3, WWOX

Column: NIHMS1554664-supplement-Sup_DataSet_5.xlsx-GO_SCZ-Unnamed_335
Caption: top of the list by performing an incremental enrichment analysis (Methods, see Supplementary Data 4–**5**)  Supplementary Data 5 Gene ontologies of brain disorder risk genes based on cMAGMA
Genes (9): ALDH1A3, ATOH1, BCL9L, BSG, E2F7, FLACC1, HENMT1, LELP1, MAP3K11

Column: NIHMS1554664-supplement-Sup_DataSet_5.xlsx-GO_SCZ-Unnamed_336
Caption: top of the list by performing an incremental enrichment analysis (Methods, see Supplementary Data 4–**5**)  Supplementary Data 5 Gene ontologies of brain disorder risk genes based on cMAGMA
Genes (9): HINFP, MRTFB, NET1, PSMC3, RELA, SPRR2E, TACSTD2, TFB2M, TMEM237

Column: NIHMS1554664-supplement-Sup_DataSet_5.xlsx-GO_SCZ-Unnamed_337
Caption: top of the list by performing an incremental enrichment analysis (Methods, see Supplementary Data 4–**5**)  Supplementary Data 5 Gene ontologies of brain disorder risk genes based on cMAGMA
Genes (9): CSF1, ESRRA, PUS10, RXRA, SOX18, SP3, SPAG17, SPINT1, SPTBN2

Column: NIHMS1554664-supplement-Sup_DataSet_5.xlsx-GO_SCZ-Unnamed_338
Caption: top of the list by performing an incremental enrichment analysis (Methods, see Supplementary Data 4–**5**)  Supplementary Data 5 Gene ontologies of brain disorder risk genes based on cMAGMA
Genes (9): ADCY5, CIMAP3, LIPN, NOLC1, SAXO1, SKOR1, TADA2B, TYW5, WT1

Column: NIHMS1554664-supplement-Sup_DataSet_5.xlsx-GO_SCZ-Unnamed_339
Caption: top of the list by performing an incremental enrichment analysis (Methods, see Supplementary Data 4–**5**)  Supplementary Data 5 Gene ontologies of brain disorder risk genes based on cMAGMA
Genes (9): DAG1, DENND4A, KIF5A, LIPK, MTF1, RELA, ROBO2, RPRD2, SPIC

Column: NIHMS1554664-supplement-Sup_DataSet_5.xlsx-GO_SCZ-Unnamed_340
Caption: top of the list by performing an incremental enrichment analysis (Methods, see Supplementary Data 4–**5**)  Supplementary Data 5 Gene ontologies of brain disorder risk genes based on cMAGMA
Genes (9): CFAP70, COL5A2, DCHS1, NOC3L, RIN1, ROR1, RPP14, SMARCC1, SUPT3H

Column: NIHMS1554664-supplement-Sup_DataSet_5.xlsx-GO_SCZ-Unnamed_341
Caption: top of the list by performing an incremental enrichment analysis (Methods, see Supplementary Data 4–**5**)  Supplementary Data 5 Gene ontologies of brain disorder risk genes based on cMAGMA
Genes (9): BTC, GNAQ, KRTAP5-11, NDEL1, PBX1, SMARCC1, STAT5B, TRRAP, WDR43

Column: NIHMS1554664-supplement-Sup_DataSet_5.xlsx-GO_SCZ-Unnamed_342
Caption: top of the list by performing an incremental enrichment analysis (Methods, see Supplementary Data 4–**5**)  Supplementary Data 5 Gene ontologies of brain disorder risk genes based on cMAGMA
Genes (9): CBX2, CFAP418, DENND6A, ELP6, KRTAP5-10, MESP1, NCOR2, RXRA, TLR6

Column: NIHMS1554664-supplement-Sup_DataSet_5.xlsx-GO_SCZ-Unnamed_343
Caption: top of the list by performing an incremental enrichment analysis (Methods, see Supplementary Data 4–**5**)  Supplementary Data 5 Gene ontologies of brain disorder risk genes based on cMAGMA
Genes (9): ADCY6, KCTD13, KRTAP9-3, LEMD3, NACA, NF2, PPEF2, SMAD3, ZC3H12A

Column: NIHMS1554664-supplement-Sup_DataSet_5.xlsx-GO_SCZ-Unnamed_344
Caption: top of the list by performing an incremental enrichment analysis (Methods, see Supplementary Data 4–**5**)  Supplementary Data 5 Gene ontologies of brain disorder risk genes based on cMAGMA
Genes (9): ARHGAP1, CCT8, CTBP2, GCNT1, KRTAP4-8, LEP, MRTFA, NKX3-1, POLR2H

Column: NIHMS1554664-supplement-Sup_DataSet_5.xlsx-GO_SCZ-Unnamed_345
Caption: top of the list by performing an incremental enrichment analysis (Methods, see Supplementary Data 4–**5**)  Supplementary Data 5 Gene ontologies of brain disorder risk genes based on cMAGMA
Genes (9): AIMP1, CDK20, CENPS, ENDOG, KRTAP1-4, MAGI2, NPPA, TBC1D10C, TCF4

Column: NIHMS1554664-supplement-Sup_DataSet_5.xlsx-GO_SCZ-Unnamed_346
Caption: top of the list by performing an incremental enrichment analysis (Methods, see Supplementary Data 4–**5**)  Supplementary Data 5 Gene ontologies of brain disorder risk genes based on cMAGMA
Genes (9): C2CD3, CHRNA7, COL4A1, DENND2C, HK1, ICE1, KRT40, PROP1, ZNF136

Column: NIHMS1554664-supplement-Sup_DataSet_5.xlsx-GO_SCZ-Unnamed_347
Caption: top of the list by performing an incremental enrichment analysis (Methods, see Supplementary Data 4–**5**)  Supplementary Data 5 Gene ontologies of brain disorder risk genes based on cMAGMA
Genes (9): KRT25, LSM6, PDE6D, PTPN2, RBPJ, RIMS2, SMAD2, TLE1, WNT7B

Column: NIHMS1554664-supplement-Sup_DataSet_5.xlsx-GO_SCZ-Unnamed_348
Caption: top of the list by performing an incremental enrichment analysis (Methods, see Supplementary Data 4–**5**)  Supplementary Data 5 Gene ontologies of brain disorder risk genes based on cMAGMA
Genes (9): FOXI1, GRIN1, LYZL4, MAML3, MESP2, NUPR1, SPINK9, TENT2, UCP3

Column: NIHMS1554664-supplement-Sup_DataSet_5.xlsx-GO_SCZ-Unnamed_349
Caption: top of the list by performing an incremental enrichment analysis (Methods, see Supplementary Data 4–**5**)  Supplementary Data 5 Gene ontologies of brain disorder risk genes based on cMAGMA
Genes (9): ARID5A, FAT4, GBX2, HYDIN, LGR4, SMCR8, UCP2, UTP15, ZNF683

Column: NIHMS1554664-supplement-Sup_DataSet_5.xlsx-GO_SCZ-Unnamed_350
Caption: top of the list by performing an incremental enrichment analysis (Methods, see Supplementary Data 4–**5**)  Supplementary Data 5 Gene ontologies of brain disorder risk genes based on cMAGMA
Genes (9): AXIN2, BAIAP2, EPS8L2, KRT6A, NSA2, PLXNB2, POLE, SND1, WDR19

Column: NIHMS1554664-supplement-Sup_DataSet_5.xlsx-GO_SCZ-Unnamed_351
Caption: top of the list by performing an incremental enrichment analysis (Methods, see Supplementary Data 4–**5**)  Supplementary Data 5 Gene ontologies of brain disorder risk genes based on cMAGMA
Genes (9): AJAP1, DRC1, ELANE, HSD11B2, JUN, KRT81, RPS14, SEMA4C, ULK1

Column: NIHMS1554664-supplement-Sup_DataSet_5.xlsx-GO_SCZ-Unnamed_352
Caption: top of the list by performing an incremental enrichment analysis (Methods, see Supplementary Data 4–**5**)  Supplementary Data 5 Gene ontologies of brain disorder risk genes based on cMAGMA
Genes (9): AP2A1, GRB2, KRTAP5-6, PHF2, RAB28, SAMTOR, SHOX2, SUZ12, TRIM72

Column: NIHMS1554664-supplement-Sup_DataSet_5.xlsx-GO_SCZ-Unnamed_353
Caption: top of the list by performing an incremental enrichment analysis (Methods, see Supplementary Data 4–**5**)  Supplementary Data 5 Gene ontologies of brain disorder risk genes based on cMAGMA
Genes (9): AGTRAP, ALS2CL, CFAP251, H1-8, INTS1, KRTAP5-2, ROR2, SRC, TAF13

Column: NIHMS1554664-supplement-Sup_DataSet_5.xlsx-GO_SCZ-Unnamed_354
Caption: top of the list by performing an incremental enrichment analysis (Methods, see Supplementary Data 4–**5**)  Supplementary Data 5 Gene ontologies of brain disorder risk genes based on cMAGMA
Genes (9): AP3S1, DZIP1L, ERBB4, KRTAP5-1, MYH6, PER1, PHAX, SIN3A, TFDP1

Column: NIHMS1554664-supplement-Sup_DataSet_5.xlsx-GO_SCZ-Unnamed_355
Caption: top of the list by performing an incremental enrichment analysis (Methods, see Supplementary Data 4–**5**)  Supplementary Data 5 Gene ontologies of brain disorder risk genes based on cMAGMA
Genes (9): ARL13B, DCAF13, DNAH3, GATA2, GRB2, HES5, KRTAP19-8, NCOA6, RCC2

Column: NIHMS1554664-supplement-Sup_DataSet_5.xlsx-GO_SCZ-Unnamed_356
Caption: top of the list by performing an incremental enrichment analysis (Methods, see Supplementary Data 4–**5**)  Supplementary Data 5 Gene ontologies of brain disorder risk genes based on cMAGMA
Genes (9): EPM2AIP1, GLMP, INTS8, KRTAP27-1, PKD1L1, RCC1, TSHZ1, TXNRD1, ZEB2

Column: NIHMS1554664-supplement-Sup_DataSet_5.xlsx-GO_SCZ-Unnamed_357
Caption: top of the list by performing an incremental enrichment analysis (Methods, see Supplementary Data 4–**5**)  Supplementary Data 5 Gene ontologies of brain disorder risk genes based on cMAGMA
Genes (9): CYC1, HTR6, KRTAP16-1, LDB1, PAK2, RCC1, RYR2, SNAPC3, TAPT1

Column: NIHMS1554664-supplement-Sup_DataSet_5.xlsx-GO_SCZ-Unnamed_358
Caption: top of the list by performing an incremental enrichment analysis (Methods, see Supplementary Data 4–**5**)  Supplementary Data 5 Gene ontologies of brain disorder risk genes based on cMAGMA
Genes (9): CFAP298, DLL1, KRTAP29-1, MAPK15, METTL2B, PTPN11, SFMBT2, TRAPPC5, ZFPM2

Column: NIHMS1554664-supplement-Sup_DataSet_5.xlsx-GO_SCZ-Unnamed_359
Caption: top of the list by performing an incremental enrichment analysis (Methods, see Supplementary Data 4–**5**)  Supplementary Data 5 Gene ontologies of brain disorder risk genes based on cMAGMA
Genes (9): DRC7, KRTAP9-6, POLR2A, QNG1, RPH3AL, SLC30A1, SOX18, SRA1, TH

Column: NIHMS1554664-supplement-Sup_DataSet_5.xlsx-GO_SCZ-Unnamed_360
Caption: top of the list by performing an incremental enrichment analysis (Methods, see Supplementary Data 4–**5**)  Supplementary Data 5 Gene ontologies of brain disorder risk genes based on cMAGMA
Genes (9): ADIPOQ, ARHGAP35, KRT8, KRTAP4-11, MYCBP, NEUROG1, NOL6, PHACTR4, RNF41

Column: NIHMS1554664-supplement-Sup_DataSet_5.xlsx-GO_SCZ-Unnamed_361
Caption: top of the list by performing an incremental enrichment analysis (Methods, see Supplementary Data 4–**5**)  Supplementary Data 5 Gene ontologies of brain disorder risk genes based on cMAGMA
Genes (8): ANXA2, BMPR2, CFAP157, KRTAP4-9, SIX2, SLC2A4, TNRC18, TRMT10B

Column: NIHMS1554664-supplement-Sup_DataSet_5.xlsx-GO_SCZ-Unnamed_362
Caption: top of the list by performing an incremental enrichment analysis (Methods, see Supplementary Data 4–**5**)  Supplementary Data 5 Gene ontologies of brain disorder risk genes based on cMAGMA
Genes (9): ARHGEF37, C1QTNF12, GTF2A1, HOXB9, KRT25, KRTAP2-3, NEK8, SHMT2, SKOR2

Column: NIHMS1554664-supplement-Sup_DataSet_5.xlsx-GO_SCZ-Unnamed_363
Caption: top of the list by performing an incremental enrichment analysis (Methods, see Supplementary Data 4–**5**)  Supplementary Data 5 Gene ontologies of brain disorder risk genes based on cMAGMA
Genes (9): GRIN2A, HSBP1L1, JUNB, KRTAP2-1, LGR4, RPUSD4, SOCS3, SQSTM1, TSHZ2

Column: NIHMS1554664-supplement-Sup_DataSet_5.xlsx-GO_SCZ-Unnamed_364
Caption: top of the list by performing an incremental enrichment analysis (Methods, see Supplementary Data 4–**5**)  Supplementary Data 5 Gene ontologies of brain disorder risk genes based on cMAGMA
Genes (9): CHST11, FBXL13, IQGAP3, KRTAP3-3, RBM14, SATB1, SNAPC4, TRARG1, TRIM71

Column: NIHMS1554664-supplement-Sup_DataSet_5.xlsx-GO_SCZ-Unnamed_365
Caption: top of the list by performing an incremental enrichment analysis (Methods, see Supplementary Data 4–**5**)  Supplementary Data 5 Gene ontologies of brain disorder risk genes based on cMAGMA
Genes (9): CHD7, DDX21, DENND5A, KRTAP3-2, MTA1, NAPEPLD, NOTO, SOCS1, TCP10L

Column: NIHMS1554664-supplement-Sup_DataSet_5.xlsx-GO_SCZ-Unnamed_366
Caption: top of the list by performing an incremental enrichment analysis (Methods, see Supplementary Data 4–**5**)  Supplementary Data 5 Gene ontologies of brain disorder risk genes based on cMAGMA
Genes (9): ATP6V0A2, BMS1, GTF2A1L, HOPX, KRTAP3-1, NKX2-5, PHB2, SHANK2, XPOT

Column: NIHMS1554664-supplement-Sup_DataSet_5.xlsx-GO_SCZ-Unnamed_367
Caption: top of the list by performing an incremental enrichment analysis (Methods, see Supplementary Data 4–**5**)  Supplementary Data 5 Gene ontologies of brain disorder risk genes based on cMAGMA
Genes (9): ETV5, FMNL1, KNCN, KRTAP6-3, METTL3, N4BP2L2, RPS7, RUVBL2, SP1

Column: NIHMS1554664-supplement-Sup_DataSet_5.xlsx-GO_SCZ-Unnamed_368
Caption: top of the list by performing an incremental enrichment analysis (Methods, see Supplementary Data 4–**5**)  Supplementary Data 5 Gene ontologies of brain disorder risk genes based on cMAGMA
Genes (9): AP3M1, ATP6V0C, CEBPA, DHRS3, EP400, FMN1, HINFP, KRTAP2-4, TRUB1

Column: NIHMS1554664-supplement-Sup_DataSet_5.xlsx-GO_SCZ-Unnamed_369
Caption: top of the list by performing an incremental enrichment analysis (Methods, see Supplementary Data 4–**5**)  Supplementary Data 5 Gene ontologies of brain disorder risk genes based on cMAGMA
Genes (8): ARNT2, CIB1, FFAR3, H3C13, KRTAP2-2, RPUSD2, SHANK3, UBXN10

Column: NIHMS1554664-supplement-Sup_DataSet_5.xlsx-GO_SCZ-Unnamed_370
Caption: top of the list by performing an incremental enrichment analysis (Methods, see Supplementary Data 4–**5**)  Supplementary Data 5 Gene ontologies of brain disorder risk genes based on cMAGMA
Genes (8): ANKFY1, CFL1, DISC1, HOXB7, IRS2, NELFA, RPTN, TRMT61A

Column: NIHMS1554664-supplement-Sup_DataSet_5.xlsx-GO_SCZ-Unnamed_371
Caption: top of the list by performing an incremental enrichment analysis (Methods, see Supplementary Data 4–**5**)  Supplementary Data 5 Gene ontologies of brain disorder risk genes based on cMAGMA
Genes (7): CFAP36, IRS2, KRTAP1-5, NOLC1, NUPR2, QRFPR, RARG

Column: NIHMS1554664-supplement-Sup_DataSet_5.xlsx-GO_SCZ-Unnamed_372
Caption: top of the list by performing an incremental enrichment analysis (Methods, see Supplementary Data 4–**5**)  Supplementary Data 5 Gene ontologies of brain disorder risk genes based on cMAGMA
Genes (7): BICD2, GCNT1, KRTAP1-3, L3MBTL1, SP3, TEKT4, ZNF143

Column: NIHMS1554664-supplement-Sup_DataSet_5.xlsx-GO_SCZ-Unnamed_373
Caption: top of the list by performing an incremental enrichment analysis (Methods, see Supplementary Data 4–**5**)  Supplementary Data 5 Gene ontologies of brain disorder risk genes based on cMAGMA
Genes (7): BCR, CARD9, CFAP221, DIS3L, MORF4L1, STOX2, TRIM16

Column: NIHMS1554664-supplement-Sup_DataSet_5.xlsx-GO_SCZ-Unnamed_374
Caption: top of the list by performing an incremental enrichment analysis (Methods, see Supplementary Data 4–**5**)  Supplementary Data 5 Gene ontologies of brain disorder risk genes based on cMAGMA
Genes (7): BBS5, HEG1, KRTAP21-3, PLEKHG7, PRKAR1B, RXRA, SMAD3

Column: NIHMS1554664-supplement-Sup_DataSet_5.xlsx-GO_SCZ-Unnamed_375
Caption: top of the list by performing an incremental enrichment analysis (Methods, see Supplementary Data 4–**5**)  Supplementary Data 5 Gene ontologies of brain disorder risk genes based on cMAGMA
Genes (7): GPR21, HOXB2, KRTAP25-1, MARS1, MITF, NAXE, SBK2

Column: NIHMS1554664-supplement-Sup_DataSet_5.xlsx-GO_SCZ-Unnamed_376
Caption: top of the list by performing an incremental enrichment analysis (Methods, see Supplementary Data 4–**5**)  Supplementary Data 5 Gene ontologies of brain disorder risk genes based on cMAGMA
Genes (7): C15orf62, DNALI1, LCE6A, SIRT7, SLC30A10, TCAP, URM1

Column: NIHMS1554664-supplement-Sup_DataSet_5.xlsx-GO_SCZ-Unnamed_377
Caption: top of the list by performing an incremental enrichment analysis (Methods, see Supplementary Data 4–**5**)  Supplementary Data 5 Gene ontologies of brain disorder risk genes based on cMAGMA
Genes (7): CFAP100, DUS2, FANCM, KRTAP9-2, LIG4, LRRK2, TRPV1

Column: NIHMS1554664-supplement-Sup_DataSet_5.xlsx-GO_SCZ-Unnamed_378
Caption: top of the list by performing an incremental enrichment analysis (Methods, see Supplementary Data 4–**5**)  Supplementary Data 5 Gene ontologies of brain disorder risk genes based on cMAGMA
Genes (7): CASP4, GLMN, H3-5, IFT122, LCE1F, POP5, TBC1D28

Column: NIHMS1554664-supplement-Sup_DataSet_5.xlsx-GO_SCZ-Unnamed_379
Caption: top of the list by performing an incremental enrichment analysis (Methods, see Supplementary Data 4–**5**)  Supplementary Data 5 Gene ontologies of brain disorder risk genes based on cMAGMA
Genes (7): FBXW8, H1-0, KRTAP13-3, PLEKHG4, RHO, SRC, TSR1

Column: NIHMS1554664-supplement-Sup_DataSet_5.xlsx-GO_SCZ-Unnamed_380
Caption: top of the list by performing an incremental enrichment analysis (Methods, see Supplementary Data 4–**5**)  Supplementary Data 5 Gene ontologies of brain disorder risk genes based on cMAGMA
Genes (7): GALP, KRTAP9-1, POLR2G, SLC9B1, SRGAP3, SUPT5H, TRAF6

Column: NIHMS1554664-supplement-Sup_DataSet_5.xlsx-GO_SCZ-Unnamed_381
Caption: top of the list by performing an incremental enrichment analysis (Methods, see Supplementary Data 4–**5**)  Supplementary Data 5 Gene ontologies of brain disorder risk genes based on cMAGMA
Genes (7): KRTAP4-7, LCMT2, MYO5A, NCOR2, SLC9B2, SMAD2, TRAPPC4
